Paper: PMC3822292
Gene lists read by software from the paper's tables and supplementary files (Rummagene). Names were converted to human gene symbols, whatever the organism studied; row order is not kept.

Column: DataSheet1.XLSX-Sheet1-Gene_Symbol
Caption: Initially we considered 92**1**  Click here for additional data file
Genes (58): ABCB1, ABCG2, AKR1A1, AKR1B1, AKR1B10, AKR1C1, AKR1C2, AKR1C3, AKR1C4, AKR7A2, AKR7A3, CBR1, CBR3, CBR4, CES1, CYP11A1, CYP11B1, CYP11B2, CYP17A1, CYP19A1, CYP1A1, CYP1A2, CYP1B1, CYP20A1, CYP27C1, CYP2A13, CYP2A6, CYP2A7, CYP2B6, CYP2C18, CYP2C19, CYP2C8, CYP2C9, CYP2D6, CYP2E1, CYP2F1, CYP2S1, CYP2W1, CYP3A4, CYP3A43, CYP3A5, CYP3A7, CYP4A22, CYP4B1, CYP4F11, CYP4F8, CYP4X1, CYP4Z1, DHRS4, HSD17B1, HSD17B2, HSD17B4, HSD3B1, HSD3B2, POR, RDH5, SRD5A1, SRD5A2

Column: fgene-04-00231.pdf-1-Unnamed_5
Genes (10): AKR1C4, CBR3, CYP1A2, CYP2B6, CYP2F1, CYP4B1, CYP4F11, HSD17B2, HSD17B4, POR
